Gene lists read by software from the paper's tables and supplementary files (Rummagene). Names were converted to human gene symbols, whatever the organism studied; row order is not kept.

Genes (16): FUS, ATXN2, CELF4, MECP2, GLE1, RBFOX1, RBM8A, JAKMIP1, ZNF804A, FMR1, TARDBP, ELAVL2, STAU1, ATXN1, UPF3B, QKI
Column: v1.xml-Table_1-RNA_BINDINGPROTEIN

Paper: PMC6217844
